Gene lists read by software from the paper's tables and supplementary files (Rummagene). Names were converted to human gene symbols, whatever the organism studied; row order is not kept.

Genes (592): LHX3, MPDU1, CCR5, CGB5, LONRF1, HDAC5, WDR83, FBXO31, PPP6R3, RAB29, PEX3, GLYR1, DICER1, AFF1, KLHDC3, CHN1, MAT2A, NDRG3, ATP6V0B, ALG3, ZZZ3, CTSA, UCKL1, ATP6V1H, GFOD2, CHTOP, CDKL3, HYCC1, ZNF845, PHC3, SF1, CAPN6, ZNF837, NTF3, AHSP, AMFR, VAPA, ADGRE2, CPD, MORC3, HSPB8, FLT1, SERTAD3, AEBP2, GLRX, AMD1, ZNF398, COG5, STBD1, NCSTN, ESAM, GRIPAP1, SERINC1, WTAP, TSHB, MBD2, SLC39A6, RPS6KA5, CGB8, G3BP2, AP3B1, ATP6V0A2, SCARB1, HAGH, TPM3, C6orf89, ITGAV, ZER1, PRR5, NT5E, ZNF155, SIRPB1, GUK1, LIN54, PLXNB3, GPC3, PFN2, PRPS2, QPCT, UBE2A, TAF13, OSBPL9, IL27RA, IGLL1, EYA4, HSPA5, AAAS, HBA2, BOLL, PIGH, KYAT1, TMED10, PDGFRL, ZBTB24, ZNF703, DBNL, GLG1, CPSF7, KPNA6, LTBP1, MMP11, UBE2V2, SUPT3H, PSG2, SFTPA1, PCDHGA4, PRLR, OR2T33, CSE1L, HERPUD1, ZDHHC13, TUBAL3, SF3B4, CSDE1, NKX6-1, TBC1D1, HAO2, ERP44, PSG7, GLCE, LMBR1, NECTIN1, RASSF1, ENTPD4, ADAM10, ENTPD1, GDPGP1, PDXK, PSG8, CLN5, FKBP11, PCDHB2, PTPRZ1, HSPB7, FAM184A, STYX, SPTLC3, THTPA, ALDH3A1, PMF1, PPP1R13B, PUM1, SLC18A2, LAMP1, OLAH, DEDD, TBPL2, GSAP, AZIN1, CCL28, SMPD2, PGBD1, HSD17B1, GYPB, TSPAN31, RAD9A, TPPP3, ATP1A1, BAD, KCNMB2, GXYLT1, UBQLN1, LIMCH1, CRNN, EFCAB13, TOM1L2, HACL2, CDC50A, FAM3A, H4C2, IFNA13, NECAP1, MAP2K6, SLCO4A1, SH3BP2, HDHD2, EIF4G2, LEP, KMT5B, ABCG2, MCRS1, PCBP1, GPR15, DEPDC1B, NAA50, BPGM, IRF2BP2, NABP2, ZNF611, PAFAH2, TEAD3, IFNE, SMYD3, PSG4, ACER2, HNRNPF, IL1RAP, APMAP, PGM2, SND1, USP6NL, PLAU, SPINT2, BSG, KLHL5, SIK3, SESN3, KMO, ATP1B3, PXN, MAN1A2, ANAPC11, SIAH1, PDE4DIP, GTPBP10, NIF3L1, CLIC3, CETP, ANKRD17, GDI1, GPR75, PLPP1, TMEM245, SEMA3F, ESRP1, PPEF1, CAPN7, CITED1, GDPD1, HOXD1, N4BP1, VASH2, LYPLA1, SLC38A1, SYNRG, POPDC2, DGCR2, OPN5, ADAM12, CDH9, PHC1, STAG3, ACTR1A, SEC23IP, SLC35C1, RAB35, RASA1, CD320, CYP2C8, GULP1, LTF, LY6H, FGD6, RPS6KA2, PUS1, INSL6, ZDHHC17, MAPKAPK3, OPRK1, TLR5, SCML1, NUP107, CD1C, TRERF1, HOXC8, SH2D4A, HBQ1, SPTLC1, CPE, MMS22L, DVL3, CYP2C18, NDUFAF7, ANXA4, PAEP, PRRG4, CLYBL, CARHSP1, TRIM13, MRAS, FBXW4, OPA1, MTMR4, NEURL1, MAGT1, CSNK2A1, MBOAT7, ZNF326, SLC4A1, RIPK2, SLC6A2, GNS, RNF14, TNFRSF17, CD46, SLC44A3, INSIG1, LPL, KIF2A, STEAP4, MAOA, PCTP, NPRL3, CHI3L2, MMAB, RASEF, SLC39A8, UBE2D3, FUT7, GFRA1, DNAJC3, KIAA0319, GSPT1, HOXD8, MMP27, PHF5A, ZNF580, COPZ1, ARFIP2, SEC23B, CLDN5, TPP1, SHC4, PCDHB4, HOXC6, TFPI, MAP3K9, PARP14, MCFD2, ATP2C2, PSG9, MFSD8, GDI2, CLDN7, TUBB3, DSN1, BCAP29, EXOSC3, PATZ1, THRSP, ABCG1, ST8SIA3, SYMPK, COG3, NECTIN4, PLIN2, BEX2, PQBP1, OR2A7, CYP19A1, SLC3A2, TECR, HPSE, INHA, CA1, VTCN1, DONSON, OR2T12, ERRFI1, ITPA, SPINK2, SIPA1, RNASEK, STAT5B, TMSB15B, GCLC, WBP2, SERPINB2, VPS26C, GFPT2, GLDN, YWHAZ, ENG, P2RX5, HTRA4, GM2A, TMEM38B, QKI, IL1R1, BZW2, SLC19A2, NDUFAF3, EIF2AK2, KCTD14, ACER3, DAGLB, SCARB2, SPG21, POM121C, POMZP3, STS, RBM22, UBE2B, FBXO11, GSS, PLPP3, TNFRSF1B, ILDR2, CALR, SNCA, ZNF268, NRP1, ALG5, HES1, KDM7A, DNAJB9, MAPK13, PSG11, STK26, SPART, CTSD, NPNT, ZFP2, B3GALNT1, CCNG1, PROCR, PAPPA2, B3GALT2, HBA1, OSMR, ARMS2, CRPPA, NFE2L1, MINDY3, HARS1, MAZ, SGMS1, MKLN1, H2AC6, PAK3, TGFB1, CDC42SE1, CRH, GPBP1L1, CD164, BCAR3, ZNF813, TREM1, SLC67A2, CHRD, RTN3, FBXO25, GP1BB, NEK11, NDFIP1, TMEM9B, DAZ2, EEFSEC, PRKAG2, KDELR1, INHBA, NDNF, SMARCB1, OSTM1, SLC2A11, EGFR, ZNF419, DGAT2, SLC38A2, ITGB3, FBLN7, HEXIM1, ZNF516, EHD1, MGLL, BACE2, GALC, PIP5K1A, NDFIP2, ASTE1, CFB, ERH, NFKBIZ, PSG3, ANGPTL4, RBFOX2, AP5M1, RSU1, BBS9, ORC2, VAMP7, ATP6V1E1, RAB3IP, FBXO22, ZNF562, CACNA1A, HTR1D, LHB, DUSP1, TMEM106B, FLT4, TRIM23, UAP1, ATL2, DHX38, MED20, NUP98, STK17A, KCNK16, TAX1BP3, DLG5, ATRAID, PAPPA, CGB7, HNRNPL, ERAP1, B4GALT4, ARIH1, NECTIN3, TMED7-TICAM2, UMPS, ALAS2, SLC5A6, JADE3, CUL5, F11R, GBA1, PDPK1, IFNA1, ZNF827, HOXD4, SNX16, DLX5, NPY, RAB5A, ZNF28, TTYH1, FLRT3, SMARCD3, RAP2C, MAN1C1, NBL1, BRWD1, VPS35, SMARCE1, KEAP1, KCNMB1, AQP3, CCDC47, ACOT4, SGTA, TPD52L2, PUDP, IKZF5, GET3, SSR4, HTRA1, USP3, CA4, IFNL1, PAM, ABHD5, STK3, CAPS, CYP27A1, SNUPN, BTG3, KLF11, CTSB, SPPL2A, GAS6, JOSD1, SMOX, CYP1A1, HDAC2, TGM2, PKD2L1, E2F5, ERBB3, TNIP2, HOPX, ZFP1, ZNF829, B4GALT1, KAT5, SLC11A2, HPCAL4, HOXD3, JAG2, APTX, ATG4B, H2BW2, GNAQ, TIMP2, TNFAIP1, SLC27A6, BCL6, CELF3, PCYOX1, CUL2, SHANK2, GPNMB
Column: pone.0081437.s007.xls-UpGene2GO-QueryID; pone.0081437.s007.xls-UpGene2GO-QuerySymbol
Caption: results supported the idea that preeclampsia is a metabolic and immune disease of pregnancy (**Table S7**)  GO analysis of differentially Expressed mRNAs. (XLS)  Click here for additional data file

Genes (299): DDX60, GATAD2A, CMKLR1, EDN3, AMDHD1, PDP1, CITED1, APOBEC3F, SARM1, FN3K, NTN1, NEK6, NXT2, TRRAP, EXD2, PADI3, MNS1, ARL13B, DCLK1, TTC9B, RS1, SCG5, ABCA1, SPC24, CDK5, HTR6, INPP5J, RBPMS, PCDHA6, FOXD1, HEYL, HOXC5, KCNJ11, OR9G4, OR2T5, NPTXR, DISC1, CASP8, WWOX, M1AP, UBA52, ATP6V1G3, TSPY1, NRAP, HOXA11, BEX3, CPA2, PEAK1, FBP2, SPART, RAB30, ATP6V0A4, GPR20, JARID2, RTN4RL1, HOXC6, ZSCAN31, ATP1A2, NAT2, PDE10A, MMP1, KCNS2, MYBPC1, FERMT1, ARHGAP39, CXCL9, BOLA3, OR2G6, NLRP3, MAK, KCNA4, FRAS1, H2BC11, ZNF225, COL4A3, ANKRD23, OR2T35, OR6X1, NUP214, ZNF560, CGAS, PLA2G4D, BMAL1, FOLH1, GPR155, OR2AG1, MYBL1, ZNF790, CDH26, IGF1R, NRBP2, IMPDH1, IGF1, KCTD1, ZNF678, DDX4, MAMLD1, AKAP6, ADRB3, MC2R, DPH1, SMAD3, TRUB1, ADGRB1, GDF3, ABCA12, PPP2R5C, ZNF610, TCHP, OR2T34, PPIA, PCDHA5, ZNF438, RUNX1T1, SSTR2, TRIM72, ZNF189, DMD, SCN3A, PARVB, USF1, IL2RA, HOXC10, SIL1, GFAP, CASP5, SPTSSB, ZNF233, TSPY4, TDRD6, PRSS35, CFH, BATF, ARL14, KIZ, BTN3A1, ZSCAN10, COL11A1, SPIN2A, OR1L6, EPHB6, SCN4B, ARHGEF11, PIK3R1, NPAS1, SNRNP25, ALDH1A2, IRX4, KIAA1191, DOK3, HLX, PCDHA8, TYW2, RTP2, SOX15, CYP4F11, MLH1, SCNN1G, PRSS50, OR51E2, LEF1, SNPH, NME1, CSPG4, CREB5, STX19, TFAP4, FOXD2, RAD9B, KHSRP, POU3F2, POU2F3, MRGPRX1, CRISP1, PITPNM1, SENP8, TPK1, KASH5, SLC45A2, CLU, CASP1, CD38, VENTX, IQSEC3, OR4K14, SNUPN, CRYBA1, TRDN, PALM2AKAP2, RTN1, TRPV2, RASL12, ALG9, SLC25A19, OAS1, WNT10A, NR1D1, TBL1Y, ZNF880, OR4D6, ARAP3, SGK2, PGM1, MATN1, FZD9, OR5C1, HCST, G2E3, PDC, DCC, OR14A16, ZNF107, TRPM8, DLG4, RCOR2, RAB27A, RUNDC3A, ULK2, CLOCK, ACSS2, SLC12A7, FBXO40, JADE1, SLC22A25, ZFY, FGF1, TNC, HOXB5, KLF14, MTA2, CHST8, CCHCR1, SUPT16H, TRAPPC10, EPHA8, COX4I2, LEPR, SCG3, TMEM132C, THRA, ASNS, KIF21B, HTRA3, GAGE1, HUNK, SLAMF1, PROK2, MOG, MYH3, ADH7, MYO1A, PLEKHG7, ZNHIT6, TIPE2, UBP1, GRM1, IL1RN, BRME1, ZNF512B, ZNF778, NIPA2, ECM2, BACH2, BTC, HOXC4, SULT1A2, NYX, RNF152, LZTS1, DACH2, NR3C1, CCR10, ZBTB20, GCSH, NRG1, OR4X1, RARA, ST14, GCNT3, ZNF354C, GARNL3, LIG1, CNKSR2, EDARADD, HOXD13, BRINP3, MADCAM1, ADCY10, CASC3, GCNT4, EEF1A1, OR9I1, HSFX2, WNT3A, ASCL4, TNFRSF13C, PAX3, CNGB3, CAMTA1
Column: pone.0081437.s007.xls-DownGene2GO-QueryID; pone.0081437.s007.xls-DownGene2GO-QuerySymbol
Caption: results supported the idea that preeclampsia is a metabolic and immune disease of pregnancy (**Table S7**)  GO analysis of differentially Expressed mRNAs. (XLS)  Click here for additional data file

Genes (216): ARHGAP27, SCUBE2, CACNA1A, EVI5L, GDPGP1, RBP1, IFNA13, TREM1, ATP1A1, KIFC3, LITAF, ACVR2B, AFF1, NPNT, FCER1A, CA1, ERRFI1, PRPS2, DBNL, ZNF516, VASH2, NFKBIZ, POTEB, CILK1, CORO2A, PCDH8, FNIP1, LRRC8E, SGK3, INSIG1, RASEF, EIF2AK2, C11orf21, C2orf80, CTSA, MYH8, RRP9, ATM, RNASE3, LGALS8, ELF4, KLF11, PAPPA2, SMAGP, AK5, MAFF, ADAM23, PRICKLE1, FBXO31, PAM, PSG11, SMARCD3, MMS22L, HSPD1, WDR83, PIP5K1A, MAP3K9, TNFRSF25, NLGN4X, CHAT, IFNA1, GP1BB, COL26A1, SPAG4, KIR3DL1, VTCN1, GNAS, CGB5, ASTN2, OPRK1, SNX16, KLHL5, ZNF268, RBFOX2, CGB8, SIPA1, ZNF32, KEAP1, KIAA0930, HAGH, ST8SIA3, CHI3L2, CACFD1, TSHB, LHX3, ARL4A, PAK3, HTR3D, LIMCH1, SALL1, NCR3, FBLN7, PRCP, GAS6, SH2D4A, CPLX2, FAM13A, PXN, CPSF7, PLIN2, SLC35C1, FLT1, FCAMR, GSAP, GLRB, ACOT7, PCDHB2, CRNN, PEX26, BHLHE40, SYPL1, ADGRE2, PANK2, KCNMB2, HNRNPL, DGCR2, ANAPC11, IL1RAP, ITPKA, SDC1, MEN1, LEP, HHAT, BTBD3, CCSAP, FLT4, SH3BP2, IL31, DDAH1, DICER1, HSPB7, FUT7, MRAS, PTX4, TCEAL5, LHB, ST6GAL1, CITED1, MIER1, RAB3IP, MFAP3, OR2T12, ERLEC1, GAS7, PROCR, PUDP, GBA1, ZNF580, JADE3, CLDN5, SFTPB, TNIP2, GFRA1, MS4A5, PRR5, SEC23B, TIMP2, ZNF611, PKD2L1, BTG3, LY6H, CCDC77, HMGA1, WBP2NL, TXNDC8, PRRG1, CCNE1, TMEM121B, PHACTR4, ZNF576, CLMP, ZNF829, RASA1, CSNK2A1, POTEC, P2RX5, YWHAZ, OR2T33, CELF3, RGS20, EYA4, RPAP1, NT5E, PUS1, SLC44A3, ZNF837, ACER2, KIAA0319, ADGRA1, SIGLEC5, ZNF398, ZNF155, PLS1, SPAG1, PGCKA1, STAG3, CHRD, ITGA11, ANKRD34B, CGB7, HTRA4, GSPT1, UBE3B, INHBA, PHC3, MKLN1, RNPS1, ANKRD17, FLRT3, TRAPPC5, CCR5, TRAF3IP2, NBL1, UBE2L6, FAM149A, LEFTY2
Column: pone.0081437.s006.xls-T_vs_N_up-Unnamed_32
Caption: up-regulated in preeclampsia compared with the matched normal tissues, while 211 mRNAs were down-regulated (**Table S6**)  Differentially Expressed mRNAs. (XLS)  Click here for additional data file

Genes (195): TMEM200A, PAX3, SPACA5, PRSS50, ACTRT3, ICA1L, MAGEH1, NEK6, CDH26, BMX, HJURP, MIA2, SNPH, ZSCAN10, RGS12, ARAP3, POU2AF3, WFDC1, GCSH, CDC42EP2, DIO3, LGSN, BHMT, TFAP4, ADGRB1, OR10G4, GAGE1, INPP5J, ADAD2, MOB3C, DAGLA, RCOR2, HEATR9, ANKS6, ASNS, LAMC3, RAD9B, GPM6A, CYP4X1, ZNF225, NFATC4, MYO1A, LIG1, TMCO2, MSX1, SYCE1, SHROOM2, RFPL1, TMEM229A, MINAR1, SULT2A1, WNT10A, AACS, CNKSR2, CCDC27, KLF14, HADH, MNS1, GDF3, CCDC190, EGFL7, FAM181A, FERMT1, WWOX, SERTAD3, SLC38A12, LRRC10B, LZTS1, HUNK, CCDC30, OR2AG1, CYSLTR2, OR2M5, ANKRD23, ZNF560, PROK2, RS1, SLC9C1, WNT3A, CCDC8, RABEP1, NHLRC4, MC2R, NLRP3, SUCLG2, ADRB3, TCF21, LRTM2, NLRP2, PWWP3B, C22orf15, NYX, DYDC1, PPM1N, PGM1, DDX60, MAMLD1, OR2T35, OPRM1, MTNAP1, MYBPC1, UBA52, CCDC136, ATP1A2, CASP8, CAMTA1, OR4F5, KHSRP, CALHM5, IGFBP1, RUNX1T1, NUP214, GCNT4, MRGPRX1, SLAMF1, NAT2, THRA, FUT1, LIPG, KHDC3L, OR2G6, PRSS35, IGDCC3, CMTR1, RBP7, GUCY1A1, SCN4B, HTRA3, USP10, COL6A2, ACSS2, HSFX2, SPTSSB, MATN1, OR2T5, GOLGA7B, SPATA22, TNFRSF13C, ZNF90, NANOS1, ZNF354C, AGXT2, CCR10, ZSCAN31, TSPY1, DRC10, TMCO5A, NRIP2, PABPC5, SUPT16H, TK1, PIMREG, UBL4B, IQSEC3, NPAS1, RGS20, PRRX1, TCHP, TBL1Y, M1AP, CRYBA1, EZH2, CHP2, MAK, ARHGAP39, RASL12, COXFA4L2, ACKR1, RNF152, POU3F2, LRRC4B, UBXN10, TSPY4, SPDYC, ADAP1, PPP2R5C, NUTM2G, GATAD2A, AMDHD1, USP14, CSPG4, KASH5, OR51E2, NTN1, ARL14, TRPV2, NR3C1, NR1D1, PCLO, SGK2, SOX5, MCCD1, NRG1, EFNB3, HIGD1B
Column: pone.0081437.s006.xls-T_vs_N_down-Unnamed_32
Caption: up-regulated in preeclampsia compared with the matched normal tissues, while 211 mRNAs were down-regulated (**Table S6**)  Differentially Expressed mRNAs. (XLS)  Click here for additional data file

Genes (83): SSTR5, ITGA2, PIP5K1B, RAG2, PDZRN4, ANTXR2, MARK2, CD247, LEFTY2, INSL6, TRPA1, OLA1, TTC16, PLEKHM1, CDHR2, RALGAPA1, IFTAP, SYMPK, IGF2, WNK2, HOXD8, LEFTY1, PYCR2, GALNT2, H3-3A, EIF1B, IDI1, INS-IGF2, CTDSP2, PALD1, RBPMS, CDK19, DICER1, ADORA2A, MSC, BCAP31, MYRIP, SDE2, DCTN2, EPHX1, ADGRG6, MYEOV, SRSF2, RHOBTB1, UBE3A, THOC2, CCDC33, QTMAN, NCKAP5, TRIM7, P4HA2, ZIC4, DIO3, PMP22, HEATR4, IDI2, ABCD1, CFAP77, ZBTB18, ARHGAP35, ITGA1, PARP2, UXS1, EEF1D, NAPRT, ACSL3, NTM, SRRM2, RDH13, FAM120A, DPPA4, MCF2L, NEK11, GASK1B, DLX6, DIP2C, ZNF474, ADGRV1, TMEM63A, COA1, SLC6A12, WDR86, HECW1
Column: pone.0081437.s001.xls-T_vs_N_up-Unnamed_43
Caption: down-regulated lncRNA (Table 1). There were 259 up-regulated lncRNAs and 479 down-regulated lncRNAs identified (**Table S1**)  Differentially Expressed LncRNAs. (XLS)  Click here for additional data file

Genes (134): TMEM254, ARFGEF1, MSI2, ADAMTS18, HADHA, BTBD17, CSE1L, LRRC27, HOXA3, DYNLRB1, NRDC, MOB2, SCRN1, HLF, ZNF768, TBC1D30, RAET1E, LMX1A, TIMM8A, CASP10, STAU2, FYTTD1, DNAI2, PHOX2B, TMEM64, FJX1, GREM2, TOX, LMBR1, RBMY1F, FRMPD4, SDC4, UBE3D, HOXC9, ASIC2, PLCL1, GPRC5C, PPP1R18, SPATA9, SDF2, ST3GAL1, HOXC10, IL17RA, TTC21B, RERE, DACT3, SYN2, RIC3, TVP23C-CDRT4, AQP7, ADH6, OGFOD3, MBD5, SAP30L, ANKRD10, ANKRD27, MCTP2, HSD17B3, FAM186B, ATP5MC3, AKAP7, LRRN2, BMP7, FGF13, ZNF182, SMAD9, WNT2, ENTREP2, SLC22A4, PREP, NCOR1, TRMT2B, ANKRD6, RFTN1, RASSF6, PLAC1, SPTLC1, BMPER, GPR142, KANSL1L, EFCAB6, OR1B1, HMGA2, CPVL, IRF2, HOXC6, CHTOP, CCDC85A, CPA6, CCDC169-SOHLH2, RPL38, TECRL, UFD1, OR10R2, ZNF496, SNAI3, EPC1, KRABD4, SPTBN1, CCDC85C, ADH1A, CDK11B, CDC42BPA, AGTPBP1, GALNT10, HOXC4, RUBCN, TTYH2, CCDC169, WLS, PDSS2, CCDC93, FMNL2, KIF19, RAET1G, SUV39H1, ADRA1A, ARAP2, MEF2C, SLC35B2, ZNF32, CCDC3, CDC42BPB, IPO11, SGCA, ZNF81, GUCY1A1, ACADM, RAPGEF5, ARRDC3, KLK6, PEX5L, C22orf39, BTG1
Column: pone.0081437.s001.xls-T_vs_N_down-Unnamed_43

Genes (69): SCNN1G, CD164, CLN5, ACER2, OR4X1, SPTLC1, CALR, OR2G6, B3GALT2, SPTLC3, SMAD3, MFSD8, WNT10A, OR4D6, PLPP1, OR4K14, OR1L6, OR9I1, DCC, ACER3, LEF1, FGF1, SCARB1, RUNX1T1, DGAT2, GALC, OR9G4, OR6X1, CLOCK, ATP6V0B, CTSB, TBL1Y, SMPD2, NR1D1, PLPP3, RDH13, B4GALT1, BMAL1, SGMS1, MGLL, FZD9, IGF1R, ATP6V0A2, ADAM10, ITGAV, CTSD, B4GALT4, GM2A, OR14A16, ATP6V1H, PLEKHM1, OGFOD3, RARA, OR5C1, LPL, OR51E2, ATP6V1E1, ITGB3, TPP1, OR2T34, IGF1, GBA1, WNT3A, CTSA, SLC11A2, OR2T5, GCC2, PDC, OR2AG1
Column: pone.0081437.s004.xls-Dif-Degree-GeneSymbol
Caption: According to the GO-Pathway analysis of differentially expressed lncRNAs/mRNAs (**Table S4**)  GO and Pathway analysis of differentially Expressed LncRNAs. (XLS)  Click here for additional data file

Genes (65): LEF1, OR4X1, OR51E2, DGAT2, SCARB1, CALR, ATP6V0B, SMPD2, OR2T5, FGF1, PDC, GBA1, CLN5, CLOCK, IGF1, RUNX1T1, CTSD, FZD9, TBL1Y, OR14A16, SCNN1G, B4GALT4, LPL, ACER3, NR1D1, GALC, BMAL1, OR2G6, OR2AG1, MGLL, PLPP3, B3GALT2, DCC, OR9G4, SMAD3, CTSA, RARA, ACER2, SGMS1, OR4K14, IGF1R, OR5C1, OR1L6, OR2T34, OR6X1, CTSB, SPTLC1, OR4D6, WNT10A, MFSD8, ATP6V1H, B4GALT1, PLPP1, ADAM10, ITGAV, CD164, SLC11A2, ITGB3, TPP1, ATP6V1E1, OR9I1, ATP6V0A2, GM2A, SPTLC3, WNT3A
Column: pone.0081437.s004.xls-GO-Term-Gene_Symbol; pone.0081437.s004.xls-Pathway-Term-Gene_Symbol
Caption: According to the GO-Pathway analysis of differentially expressed lncRNAs/mRNAs (**Table S4**)  GO and Pathway analysis of differentially Expressed LncRNAs. (XLS)  Click here for additional data file

Paper: PMC3842959
